Gene lists read by software from the paper's tables and supplementary files (Rummagene). Names were converted to human gene symbols, whatever the organism studied; row order is not kept.

Genes (5): CAT ACTB SOD2 GPX1 BAX
Column: fendo-13-853999.nxml--Gene
Caption: master mix and primers for genes BCL-2, BAX, CAT, GPX1, Mn-SOD, Cu/Zn-SOD and ACTB (**Table 3**)  Primers used in this studyGPX1CATMn-SODCu/Zn-SODBCL-2BAXACTB

Paper: PMC9136395
